Source: Rummagene, which extracts columns of genes from supplementary tables. Genes are given as human symbols even where the study used another organism, and not in the table's order.

Genes (6): NIPA1, TTN, TRAPPC11, SPG11, ZFYVE26, CRYAB
Column: main.nxml--Gene
Caption: or phenotype-modifying genetic variants. SNVs and indels that passed initial filtering are listed in **Table 1**  Putative causative or phenotype-modifying genetic variants identified in the proband. SNVs and indels that passed initial filtering (Phred quality score of at least 30, missense/nonsense/indel mutations for coding sequences = MODERATE or HIGH impact) and filtering for “muscle weakness” in HPO terms related to the gene. cDNA and protein alterations are reported in the following transcripts: ENST00000460472 (TTN), ENST00000533475 (CRYAB), ENST00000337435 (NIPA1), ENST00000261866 (SPG11)TTNTRAPPC11CRYABZFYVE26NIPA1SPG11

Paper: PMC5124346
